Paper: PMC5319064
Source: Rummagene, which extracts columns of genes from supplementary tables. Genes are given as human symbols even where the study used another organism, and not in the table's order.

Column: 12864_2017_3536_MOESM1_ESM.xlsx-Table_S7-ID
Genes (61): ACTC1 ANKDD1A APBA2 ATP9B BICD1 BIRC6 BMPR2 CDKN3 CEP85L CTNNA2 CTNNA3 DGKB DPH6 DPYS ENTREP2 FHAD1 FHOD3 FRMPD1 GALNT14 GRB14 IL16 IL17RD KCNJ16 KIF16B LGMN MAGEL2 MAP3K20 MAP4K5 MARCHF1 MAST3 MCM9 MEOX2 MRPL16 NAF1 NPPC NSMAF OTX2 PAIP2B PARD3B PCDH15 PDE1C PELI2 PKNOX2 PRKG1 PTPRD RABGAP1L REC114 RUNX3 SCAPER SLC16A9 SLC44A1 SLC49A4 SOS2 SYNE1 TBPL2 TOR1AIP1 TRPC6 TRPM1 XYLT1 ZNF385B ZNF770
